Gene lists read by software from the paper's tables and supplementary files (Rummagene). Names were converted to human gene symbols, whatever the organism studied; row order is not kept.

Genes (6): APOM, BTN3A2, HLA-DRA, MMEL1, NEU1, RXRB
Column: v1.xml-Table_1-Genes; v1.xml-Table_2-Exposure

Paper: PMC13593320
